Paper: PMC12854644
Source: Rummagene, which extracts columns of genes from supplementary tables. Genes are given as human symbols even where the study used another organism, and not in the table's order.

Column: APT-63-557.nxml-TABLE_4-Cluster_number
Genes (5): C2 C4A C5 C6 C7
